Paper: PMC12731163
Source: Rummagene, which extracts columns of genes from supplementary tables. Genes are given as human symbols even where the study used another organism, and not in the table's order.

Column: biomedicines-13-03019.nxml-Table_1-Enzyme
Genes (6): CTSB, CTSD, CTSL, CTSS, HTT, PRNP
